Paper: PMC3803145
Gene lists read by software from the paper's tables and supplementary files (Rummagene). Names were converted to human gene symbols, whatever the organism studied; row order is not kept.

Column: v1.xml-Table_1-Gene
Genes (10): IL23R IRF5 TBX21 STAT4 BANK1 CCN2 PTPN22 TNFSF4 KCNA5 FAS
